Paper: PMC11844113
Source: Rummagene, which extracts columns of genes from supplementary tables. Genes are given as human symbols even where the study used another organism, and not in the table's order.

Column: 12964_2025_2078_MOESM1_ESM.docx-2-Antibody
Genes (6): PKM HK2 CCL26 RNASE3 GAPDH PFKL
